Gene lists read by software from the paper's tables and supplementary files (Rummagene). Names were converted to human gene symbols, whatever the organism studied; row order is not kept.

Genes (716): AAK1 ABCA4 ABCB5 ABCG5 ABO ACADS ACAP3 ACOT2 ACOT4 ADCY5 ADGRD1 ADISSP ADRB2 AHRR AKAP1 AKR1E2 AKR7A3 ALCAM ALDH2 AMBP AMZ1 ANKFY1 ANKLE2 ANKRD11 ANKRD27 APEH APMAP APOA1 APOBEC3B APOBR AQP1 ARAP3 AREL1 ARG1 ARHGAP10 ARHGAP44 ARHGEF10 ARHGEF16 ARID3A ARMH4 ARNT2 ARPP21 ARRDC5 ARSG ARSJ ASAP1 ASB8 ASCC1 ASGR1 ASPG ATG14 ATL3 ATP9A ATPAF2 B4GALT1 B4GALT5 B4GALT7 BAG2 BAHCC1 BATF2 BBOF1 BCAR1 BCAT1 BICDL1 BICRA BIN3 BMPER BNIP3L BRI3BP BRSK2 BSN BTBD19 BTNL2 C11orf42 C1GALT1 C1QL3 C1orf115 C1orf162 C6orf132 C6orf47 CACNA1S CACUL1 CALHM6 CAMK1 CAMP CAPN1 CASQ2 CATSPER4 CCDC126 CCDC127 CCDC30 CCDC57 CCL18 CCL2 CCL25 CCL3 CD36 CDC42EP4 CDH1 CDK5RAP3 CEBPB CEBPE CEL CENPV CFAP20DC CFAP418 CFAP45 CGB7 CHD1 CHD4 CHRM1 CHURC1 CIMAP1B CIMAP1D CLC CLEC2L CLK3 CLMP CLNK CLUL1 CLYBL CMIP CMPK2 CNIH3 CNIH4 CNPY3 COG3 COL15A1 COL23A1 COL27A1 COMMD3 CORO1C COX10 COX17 CPOX CPSF4L CRB2 CREG1 CRYBB1 CS CSMD2 CSPG4 CTSF CTSG CTSZ CUL3 CX3CL1 CYB5B DAB1 DAP DAPK1 DAPK2 DCSTAMP DDX60 DEFA4 DENND2B DENND3 DERA DGCR6L DHCR24 DHH DICER1 DIP2C DIRAS1 DLC1 DMXL1 DNAH17 DNAH2 DNAH3 DNAJB14 DNAJC6 DOCK1 DOCK7 DPPA3 DRGX DUSP1 DUSP22 DYNAP DYNLT1 EEFSEC EEPD1 EFCAB14 EFCAB8 EFNA3 EFR3B EHD1 EHF EIF3A EIF3M EIPR1 ELFN1 ELL2 ENC1 ENPP7 EPS15 EPS15L1 EPX ERGIC1 ERI3 ESRP2 ETV5 ETV6 EVL EXD2 EXD3 F2RL3 F5 FABP1 FADD FADS2 FAM107B FAM149A FAM174A FAM20B FAM216B FAM53B FAM89A FARP2 FASN FAT4 FBRSL1 FBXO48 FBXW4 FCGR3B FCHSD2 FCRL3 FCRLA FER FGD4 FGF18 FGF9 FNIP2 FOXJ3 FOXK2 FTL FUCA1 GALNT2 GAPVD1 GATAD2A GCNT2 GDF5 GGA2 GID4 GLI3 GLIS1 GLT1D1 GNA12 GNAQ GNG12 GNG13 GPI GPR15 GPR176 GRID1 GRK2 GSR GUCA2A GULP1 GUSB HAL HCLS1 HDAC1 HDAC4 HEATR4 HELZ2 HEXA HEXIM1 HGFAC HIBADH HIP1 HK2 HLA-DMB HLX HOOK1 HSF5 HSPA6 HTR3E HTT IBSP ICAM5 IFI44L IFIT1 IFITM1 IFITM3 IFRD1 IGF1R IGSF10 IL13 IL18RAP IL20 IL33R INHBE INPP5A IQGAP2 IRGC ITFG2 ITGAE ITGB7 ITPKB ITPRIP JADE1 JARID2 JAZF1 KANK1 KANSL1 KAT6B KCNK12 KCTD10 KDM3B KDM4B KIAA0319L KIAA1549L KIF13B KIF21B KIF26B KIF3B KLF1 KLF16 KLHL21 KLHL24 KLHL30 KLHL6 KSR1 KXD1 LAPTM4A LEP LGALS4 LGI4 LGR5 LIMD1 LIPE LMAN2 LMO4 LPCAT2 LPCAT3 LPIN1 LRCH3 LRP10 LSM14B LY6G6D MAFK MAK16 MAML2 MAN2A2 MAP2K4 MAP2K6 MAP4K3 MAP6D1 MAP7D1 MAT2B MBD5 MBL2 MCCD1 MCM2 MCU MED12L MED21 MED27 MED29 MEGF6 METRNL MFHAS1 MFSD6 MGAT3 MGAT5 MICA MICAL2 MICU1 MIDN MIF4GD MINDY4 MKRN2 MNAT1 MND1 MPO MR1 MRPL45 MSI2 MSMP MSTO1 MTHFD1 MTHFS MUCL3 MVB12B MX1 MXD4 MYBPC3 MYO1E NAA25 NACC2 NADK NAPA NCAM2 NCK1 NCKAP5L NCLN NDUFS4 NEURL1B NGF NGFR NHLRC4 NINJ1 NISCH NKG7 NKTR NLGN1 NLRC5 NOLC1 NOTCH4 NPL NPR3 NPTX1 NPTXR NR0B2 NR2E1 NRM OCA2 ODAM OPCML OR4D6 OSBPL6 OTUD6B OXNAD1 P4HB PACS1 PAFAH1B2 PAG1 PARD3 PARP11 PARP16 PATJ PCGF3 PCNT PCYOX1 PCYT1A PDE4DIP PDE6A PDE6H PDE7A PDGFRB PDLIM1 PDPR PDZK1IP1 PDZRN3 PEAK1 PFKFB3 PGAP6 PGLYRP2 PHAF1 PHF13 PHGR1 PI4K2A PIGL PIK3AP1 PIK3C3 PIK3CB PIK3R1 PIM3 PKD1L1 PLA1A PLEKHA7 PLEKHA8 PLEKHG7 PLGRKT PLK3 PLSCR1 PLXDC2 PLXNC1 PM20D2 PNPLA2 POLR2B PPM1H PPP1R7 PRAG1 PRAM1 PRG2 PRG3 PRKCH PROZ PRPF38B PRR12 PRRC2A PRTFDC1 PSTPIP1 PTGDR2 PTX4 PXK PYROXD2 RAB11FIP2 RAB11FIP4 RAB20 RAD21 RAD52 RAI1 RALA RALB RALGDS RALGPS2 RASA3 RASSF3 RASSF4 RB1 RBBP5 RBL2 RCC2 RDH16 REXO2 RFTN1 RGCC RGL1 RHAG RHEX RHOBTB2 RIN3 RIPOR1 RIPOR3 RNASE11 RNASE7 RNF141 RNF2 RORA RPGRIP1 RPRD2 RPS6KA2 RPS8 RRP8 RSAD2 RSRC1 RTF1 RTP1 RUVBL1 RYBP S100A9 SAFB2 SAMD11 SBNO2 SCAND3 SCARA5 SCFD2 SEC16B SEL1L SEL1L3 SEPHS1 SERGEF SERINC5 SERPINA5 SFMBT2 SFSWAP SGMS1 SGSH SH3BP4 SH3BP5 SH3PXD2B SH3RF1 SHROOM3 SIAH1 SIGLEC14 SIGLEC5 SIGLEC8 SIK2 SIK3 SLC17A1 SLC17A4 SLC19A1 SLC22A3 SLC25A33 SLC2A8 SLC38A12 SLC39A4 SLC45A4 SLC71A1 SLC7A1 SLC7A11 SLC8B1 SLFN14 SLMAP SLPI SLX9 SMNDC1 SMPD3 SMURF2 SND1 SNX29 SNX4 SORCS2 SPATS2 SPEG SRFBP1 SRPK2 SSH2 STARD3NL STIM1 STK39 STMN2 STPG1 STT3B STX1B STX3 SULT1A1 SUSD6 SYNGAP1 SYNJ2 TADA2B TAF4 TAP1 TARM1 TBC1D1 TBC1D16 TBC1D22A TBPL1 TBX15 TCEA3 TCF25 TDG TECR TENM2 TESK2 TEX2 TFF1 TFR2 TGFB1 TGOLN2 THBS2 TLDC2 TMEM131 TMEM150B TMEM181 TMEM242 TMEM63A TMOD3 TNFRSF1B TNFRSF21 TNFSF10 TNN TNRC18 TNXB TOMM34 TONSL TOR3A TPSD1 TPSG1 TPX2 TRAF1 TRAF2 TRANK1 TRAP1 TREM1 TREM2 TRERF1 TRIM26 TRIM27 TRIM35 TRPM2 TRRAP TSHR TSHZ3 TSNARE1 TSPAN33 TTC7A TTLL10 TXNIP UBE2G1 UBE2O UBR2 UCHL3 UGT2B15 UNC119B USP18 USP35 USP7 UTP4 UXS1 VARS1 VENTX VGLL4 VKORC1L1 WAPL WDFY1 WDFY2 WDFY4 WDR97 WFDC9 WFIKKN2 WNT5B WWC2 WWOX YJEFN3 YWHAQ ZBTB32 ZBTB42 ZBTB48 ZC3H11A ZFAND6 ZFP28 ZFP36L1 ZFPM1 ZFR ZFTRAF1 ZNF106 ZNF148 ZNF212 ZNF225 ZNF354A ZNF362 ZNF470 ZNF48 ZNF549 ZNF592 ZNF668 ZNF785 ZNF835 ZNF862 ZNFX1 ZNRF1 ZNRF4 ZZEF1
Column: 41467_2024_51134_MOESM4_ESM.xlsx-SD8-UCSC_RefGene_Name

Genes (16): BATF2 CMPK2 EPSTI1 GBP1 HERC5 IFI44 IFI44L IFI6 IFIT1 IFIT2 IFIT3 ISG15 OAS3 RSAD2 SERPING1 UBE2L6
Column: 41467_2024_51134_MOESM4_ESM.xlsx-SD15-RNA_TRANSCRIPT_ID; 41467_2024_51134_MOESM4_ESM.xlsx-SD15-TRANSCRIPT_NAME

Paper: PMC11333501
